Gene lists read by software from the paper's tables and supplementary files (Rummagene). Names were converted to human gene symbols, whatever the organism studied; row order is not kept.

Genes (603): A1BG, ABHD12, ACBD7, ACCS, ACD, ACHE, ACP4, ACP5, ACY1, ACYP1, ADGRF3, ADIRF, ADM, AIFM2, AKR1E2, ALKBH6, ALKBH7, AMPD1, ANAPC15, ANAPC2, ANKMY1, ANTKMT, ANXA2, AP1M2, AP1S1, AP2S1, APOE, APRT, ARFRP1, ARHGAP22, ARL6IP4, ARPC1B, ARRDC2, ARSA, ASIP, ASPG, ASPSCR1, ATOH8, ATOX1, ATP2A1, ATP5IF1, ATP6V0B, ATP6V0C, ATP6V1E1, ATP6V1F, AURKAIP1, AVPI1, AZGP1, B9D2, BAD, BBC3, BCAP31, BCL7C, BICDL1, BLVRB, BOK, BOLA1, BOLA2B, BRSK2, C8G, CAPG, CARD9, CATSPERZ, CCDC107, CCDC116, CCDC124, CCDC154, CCDC167, CCDC24, CCER2, CCL14, CCNO, CCT6B, CD63, CDC26, CDK10, CDK3, CEBPZOS, CELA1, CENPS, CENPX, CEP72, CES4A, CFAP100, CFAP46, CHMP2A, CHMP4A, CHRNE, CIB1, CIB3, CIMAP1A, CKB, CKM, CLCF1, CLCN7, CLDN5, CLDND2, CLEC1A, CLTB, CMC1, CMTM8, COL11A2, COL7A1, COMMD4, COMMD9, COMP, COMTD1, COPZ2, COQ8A, CPLX1, CPLX3, CPNE9, CRELD1, CRIP1, CRIP2, CROCC, CST6, CTF1, CTSB, CTSD, CTSH, CTSL, CTSZ, CZIB, DBNDD2, DBP, DCST2, DCTN3, DDAH2, DGCR6L, DHRS7B, DMAC1, DMAP1, DMP1, DNAI1, DNASE1L2, DNLZ, DOHH, DPCD, DPM3, DPP7, DQX1, DTNBP1, DTYMK, DUOXA2, DYNLRB1, DYNLRB2, DYNLT2B, EEF1A2, EEF1D, EFCAB11, EFNA4, EGFL8, ELOF1, EMC6, EMC9, EMG1, ENO3, ERCC1, ETFB, EXOSC4, FABP3, FABP4, FAM162A, FAM229A, FAM25A, FAM50A, FAM89B, FBP1, FBXL15, FBXO2, FBXW9, FDX2, FDXR, FIS1, FKBP2, FKBPL, FMC1, FTH1, FTL, FXYD1, FXYD7, GADD45A, GAL, GALK1, GALNT9, GAMT, GATD1, GDF1, GFER, GFUS, GGACT, GGT5, GLRX, GMPR, GNB1L, GNGT1, GOT1L1, GPAT2, GPC1, GPIHBP1, GPNMB, GPR3, GPR62, GPX3, GPX4, GRHL2, GRN, GSTP1, GTF2H4, GTF2H5, GUK1, HAAO, HAUS7, HDGFL2, HES6, HES7, HINT2, HMBS, HMOX2, HPCAL4, HRAS, HS3ST6, HSD11B1, HSD17B1, HSD17B3, HSD17B8, HSF4, HSPBP1, HTRA4, HYDIN, HYI, HYPK, IDNK, IER5L, IFI30, IFITM10, IFT27, IFT43, IGIP, IGSF8, IL17B, IMPDH1, INAFM1, INO80C, INSM2, ISOC2, ITGA2B, ITIH3, IZUMO4, JOSD2, KANK3, KCNIP1, KCNN4, KLHDC4, KLHL30, KLK1, KLK7, KRTCAP3, LAMTOR4, LAMTOR5, LCAT, LCN6, LENG1, LGALS1, LGALS3, LGALS4, LGI3, LIN37, LLPH, LONRF2, LRRC66, LRRC73, LSM3, LSM7, LSMEM2, LTC4S, LTO1, LUC7L, LYPD5, MAPK11, MAPK12, MAPK15, MAPK8IP2, MAST1, MB, MCOLN3, MDFI, MEA1, MED15, MEF2B, MESP1, METTL26, MFSD12, MGLL, MGMT, MIA, MIX23, MLYCD, MMP12, MMP9, MNMIP1, MOB2, MORC1, MORN2, MPG, MRNIP, MROH6, MRPL11, MRPL12, MRPL14, MRPL23, MRPL24, MRPL27, MRPL33, MRPL36, MRPL40, MRPL41, MRPL52, MRPL54, MRPL55, MRPS14, MRPS16, MRPS18A, MRPS34, MRPS6, MTLN, MUSTN1, MXD3, MYBPC3, MYH1, MYH2, MYL1, MYL11, MYL6, MYO15A, MZT2B, NAA38, NAGPA, NAPRT, NAT14, NDUFA1, NDUFA13, NDUFA2, NDUFA6, NDUFAF8, NDUFB7, NDUFS5, NECAB2, NEDD8, NELFE, NEURL2, NFU1, NIBAN3, NME3, NMRK2, NMU, NOL3, NPW, NT5M, NTHL1, NTMT1, NUBP2, NUDC, NUDT14, NUDT16, NUDT16L1, NUDT22, NUPR1, OXLD1, OXT, P4HA3, PADI3, PARP3, PCBD2, PDCD5, PERM1, PES1, PET100, PEX11G, PFDN2, PFDN6, PFN4, PGLS, PHACTR3, PHPT1, PIN4, PITX3, PKN1, PLA2G15, PLCXD1, PLEKHN1, PLEKHO1, PLIN5, PLPPR3, PNKP, POLD4, POLR1D, POLR2E, POLR2F, POLR2I, POLR2L, PPCDC, PPP1R14B, PPP1R35, PPP1R7, PRADC1, PRAM1, PRDX2, PRR19, PRR22, PRRG2, PRXL2B, PSAP, PSEN2, PSMB1, PSMB7, PSMC1, PSMD4, PSMG3, PTDSS2, PTPRH, PTTG1, PUS1, PXDC1, QPRT, RAB20, RABAC1, RAMP3, RAPSN, RARRES2, RASGEF1A, RASL10A, RASL11A, RBMXL2, REC8, REX1BD, RGCC, RHBDD3, RHBDL1, RHBG, RIDA, RNASE13, RNASEK, RNASET2, RNF181, RNH1, ROMO1, RPL22, RPP38, RPS19BP1, RPS27L, RRAS, RTN2, RUNDC3A, RWDD3, SAPCD1, SAT2, SCIN, SEC61G, SELENOW, SEM1, SERF2, SERGEF, SERPINI2, SF3B5, SFRP5, SH2D6, SH3BGRL3, SHBG, SIRT3, SIVA1, SLC13A4, SLC27A1, SLC31A2, SLC39A5, SLN, SMARCB1, SMIM11, SMIM12, SMIM26, SNCG, SNRNP25, SNRPA1, SNRPD2, SOD3, SORD, SPACA6, SPAG7, SPHK1, SPMIP11, SPR, SSNA1, ST14, STAC3, STK32C, STMN1, STX10, STX8, SVBP, SYCE2, SYNDIG1L, TAF11, TALDO1, TANGO2, TBCB, TCEA2, TCEA3, TEN1, TG, TGFBR3L, THAP3, THAP7, THYN1, TIMM10, TIMM17A, TIMM8B, TIMP2, TLCD1, TLE7, TMEM140, TMEM160, TMEM178A, TMEM191C, TMEM234, TMEM256, TMEM42, TMEM72, TMEM80, TMEM86B, TMOD4, TMSB10, TMSB4X, TNFRSF4, TNFSF12, TNIP1, TNNC1, TNNC2, TNNI2, TNNT3, TOM1, TP53I13, TPO, TPRG1L, TRAPPC1, TRAPPC2L, TRAPPC6A, TREM2, TREML1, TREX2, TRIM45, TRIM54, TRIM63, TRMT61A, TRPV2, TSLIG3C, TSNAXIP1, TSPO, TSPOAP1, TSSC4, TSSK3, TTC12, TUBB2A, TULP2, TVP23A, TXN, TXNDC17, TXNRD3, TYMS, UAP1L1, UBE2F, UBE2QL1, UBE2S, UBE2T, UBL5, UBXN1, UBXN11, UBXN6, UFSP1, UNC13D, USE1, VAMP5, VAMP8, VGF, VMO1, VPS28, VSIG2, WDR38, WDR83, WDR83OS, WDR97, WHR1, WNT6, YIF1B, ZCCHC12, ZFAND2A, ZFTRAF1, ZNF444, ZNF580, ZNF784, ZNHIT1, ZNHIT2, ZSWIM7
Column: 42003_2023_4523_MOESM3_ESM.xlsx-D3-Unnamed_60
Caption: Across all 250 adipose tissue samples, a total of **1**  Supplementary Data 1-45

Genes (1007): AAK1, ABAT, ABCA4, ABCA5, ABCB1, ABHD15, ABI3BP, ABL2, ACAP2, ACKR4, ACKR5, ACLY, ACOD1, ACP2, ACTC1, ACVR1C, ACVR2A, ADAM19, ADAMTS12, ADAMTS19, ADAMTS20, ADAMTS3, ADAMTS9, ADAMTSL1, ADAMTSL5, ADAT1, ADCY3, ADGRD1, ADGRG2, ADGRG3, ADGRG6, ADGRL1, ADGRL2, ADGRL4, AFAP1, AFAP1L2, AFF1, AFF2, AGAP1, AGAP2, AGO1, AGRN, AHCTF1, AHCYL1, AHR, AHRR, AJUBA, AK4, AKAP9, AKIRIN1, AKT3, ALDH1A2, ALDH6A1, ALG2, ALOX15, AMER1, AMER2, AMPD3, ANGPTL5, ANK2, ANKRD17, ANKRD61, ANTXR1, APAF1, APBB2, AQP1, AR, ARAP2, ARFGEF3, ARHGAP19, ARHGAP28, ARHGAP29, ARHGAP32, ARHGAP5, ARHGEF12, ARHGEF38, ARID2, ARL5A, ARL5B, ARNT, ARSJ, ART4, ASAP2, ASTN1, ASTN2, ASXL3, ATAD2, ATAD5, ATM, ATP10D, ATP12A, ATP13A3, ATP1A2, ATP2B2, ATP2B4, ATP6V1G2, ATP7A, ATP8B1, ATP8B4, ATXN7, AXIN2, B3GNT6, B4GALT1, BACH1, BACH2, BARD1, BAZ1A, BBS7, BBX, BCAT1, BCHE, BCL11A, BCL11B, BCL2, BCL9, BEAN1, BHLHE40, BICC1, BIRC3, BIRC6, BMAL2, BMP3, BMP7, BMPR2, BNC2, BOD1L1, BPTF, BRWD1, BRWD3, C3AR1, C7, CA13, CACNA1C, CACNA1D, CACNB4, CADM3, CALCRL, CAPN6, CARNS1, CASP8AP2, CASS4, CASZ1, CBLN3, CBX5, CC2D2A, CCBE1, CCDC102B, CCDC158, CCDC171, CCDC187, CCDC190, CCDC3, CCDC88A, CCDC89, CCN2, CCN4, CCND2, CCR6, CCSER2, CD101, CD109, CD22, CD226, CD27, CD47, CD8A, CDC42BPG, CDH1, CDH11, CDH26, CDH6, CDK12, CDK5RAP1, CDK6, CDKL5, CDR2L, CEP170, CEP350, CEP85L, CFB, CFI, CFTR, CGNL1, CHD1, CHD5, CHD9, CHML, CHRM2, CHRM3, CHRNA3, CHST11, CHST3, CLDN1, CLDN4, CLIC5, CLMN, CLMP, CLNK, CLSTN2, CMIP, CMKLR1, CMKLR2, CMTM4, CNKSR2, CNOT7, CNTFR, CNTN1, CNTN4, CNTNAP2, COBLL1, COL14A1, COL21A1, COL27A1, COL4A5, COL4A6, COL6A5, COL6A6, CP, CPAMD8, CPNE1, CR2, CRACD, CRACDL, CRACR2A, CRB2, CREB3L1, CREB5, CREG2, CRISPLD1, CRYBG3, CRYM, CSF3R, CSNK1G1, CTDSPL2, CTNNAL1, CTTNBP2, CXADR, CXCL12, CXCL8, CXCR1, CXCR6, CYFIP2, CYP1A1, CYSLTR2, CYTIP, DAB1, DCAF10, DCLK2, DDAH1, DDHD1, DDR2, DDX21, DENND11, DENND4C, DEPTOR, DGAT2, DGKB, DGKG, DGKH, DHH, DIAPH2, DIP2B, DIPK2B, DISC1, DIXDC1, DKK2, DLC1, DLG3, DMXL1, DNAH3, DNAJB14, DOCK10, DOCK5, DOK6, DPEP1, DPY19L2, DPY19L3, DPY19L4, DPYS, DPYSL3, DRC9, DSEL, DSG2, DSP, DST, DUSP4, DUXB, EDEM3, EHF, EIF2AK2, ELFN1, EMB, EMILIN3, ENPEP, ENPP6, ENTPD5, EPB41L1, EPB41L3, EPHA4, EPPK1, ERBB3, ERCC4, ERCC8, ESR1, ESYT3, ETV1, ETV3, ETV5, EVA1A, EYA4, F13A1, FAM107B, FAM124B, FAM131B, FAM161B, FAM163A, FAM171A1, FAM185A, FANCB, FAR2, FAS, FASLG, FAT1, FAT4, FBN1, FBXL20, FBXO30, FCHO2, FGD6, FGF10, FGF2, FHDC1, FIGN, FKTN, FLACC1, FLNC, FLT3, FLT4, FLVCR1, FMO2, FN1, FNDC1, FNDC3B, FNDC9, FOXD1, FOXF2, FOXN2, FOXO6, FOXQ1, FOXRED2, FRMD4A, FRMD4B, FRMD5, FRRS1, FRRS1L, FSBP, FYB2, FZD3, FZD7, GABRB1, GAL3ST2, GAN, GAS1, GASK1B, GATA4, GATA5, GATA6, GATAD1, GCNT7, GDF11, GDF6, GFOD1, GFRA1, GINS1, GJC2, GLA, GLI3, GLIS3, GLS2, GPM6A, GPR155, GPR161, GPR171, GPR174, GPR20, GPR21, GPR34, GPR68, GREB1L, GREM1, GRHL3, GSAP, GSDME, GTF3C4, GUCY1A1, GVQW3, GXYLT2, HAS2, HAS3, HAUS6, HBB, HCFC2, HCN4, HDAC4, HDAC9, HEATR5A, HEATR5B, HECW2, HEG1, HELB, HELQ, HHIP, HHLA2, HIVEP2, HLF, HMBOX1, HMCN1, HPGDS, HPSE, HRH2, HRK, HS2ST1, HS3ST5, HS6ST2, HSPB7, HTR1B, HTR1D, HTR4, HUNK, IFIT1, IFT56, IGDCC4, IGF1, IGF2, IGF2BP2, IGF2BP3, IGFBP4, IKZF2, IKZF3, IL18R1, IL1A, IL6ST, IMPG2, INO80D, INPP4B, IPCEF1, IRAG1, IRAK3, IRS1, ISL1, ISLR2, ITGA4, ITGA8, ITGA9, ITGB3, ITGB8, ITK, ITPR1, ITPR3, JAKMIP1, JMJD1C, JPH2, JPH4, KANK4, KAT6A, KBTBD11, KBTBD6, KCNA3, KCNA6, KCNB1, KCND3, KCNH1, KCNJ15, KCNK6, KCNN3, KCNT2, KCTD7, KDM5A, KDM7A, KDR, KERA, KIAA0040, KIAA0825, KIAA1217, KIAA1328, KIF1A, KIF21A, KIRREL1, KIT, KITLG, KLF13, KLF7, KLHDC7A, KLHL11, KLHL20, KLHL24, KLHL6, KMT2C, KNG1, KPNA5, LACC1, LARGE2, LDLRAD4, LEPR, LGR4, LHFPL3, LHX6, LIF, LIFR, LIG4, LIMD1, LIN7A, LINGO1, LMBRD2, LMO3, LNPEP, LOXL2, LPAR3, LPCAT2, LPP, LRATD2, LRG1, LRP2, LRP6, LRRC58, LRRC8C, LRRC9, LRRK2, LRRN1, LRRN4, LTBP1, LURAP1, LY75, LYST, LYVE1, MACF1, MAF, MAGEL2, MAGI2, MAMDC2, MAN1A1, MAN1A2, MAN2A1, MANEA, MAP3K1, MAP3K21, MAP9, MAPDA, MAPK4, MBNL3, MCCC2, MCF2L2, MCM8, MDH1B, MDM4, MDN1, ME2, MED12L, MED13, MED13L, MEGF6, MEI4, MEOX1, MEST, METTL24, METTL4, MEX3A, MIB1, MICAL2, MID1, MKX, MLIP, MMP16, MMP24, MMRN1, MMS22L, MON2, MPP2, MPP7, MPV17L, MPZ, MRC1, MS4A2, MSC, MTCL3, MTMR7, MTMR8, MTX3, MYBL1, MYCBP2, MYEF2, MYO18A, MYO1D, MYO5C, MYRF, MYRIP, NAALAD2, NBEAL1, NCOA1, NCOA7, NEO1, NEURL1B, NEXMIF, NF1, NFAT5, NFE2L3, NFIB, NFIX, NHLRC2, NHLRC3, NHS, NHSL1, NIN, NIPAL1, NIPAL2, NIPAL4, NKD1, NLRC3, NOS1, NOTCH2, NPAS2, NPAS3, NPNT, NPTX1, NRIP1, NRK, NRXN1, NSG1, NT5DC3, NTN1, NTRK2, NTRK3, ODAD2, OLFM2, OLFML2A, OMD, OSBPL10, OSBPL3, P2RX7, P2RY13, P2RY14, P2RY8, PAG1, PAK5, PANK3, PAPPA, PAPPA2, PAQR5, PARD3B, PARD6B, PARP14, PARP8, PAWR, PBRM1, PCDH17, PCDH19, PDE4B, PDGFRA, PDLIM3, PDZRN3, PDZRN4, PEG10, PEG3, PELI2, PENK, PFKFB2, PGAP4, PGM5, PHACTR2, PHF24, PHF6, PHIP, PI15, PIEZO2, PIK3C2B, PIK3CG, PIK3R3, PIK3R6, PIM1, PIP5K1B, PKHD1L1, PLA2G5, PLCB1, PLCE1, PLCL1, PLCXD3, PLEK2, PLEKHA7, PLEKHA8, PLEKHG1, PLEKHH1, PLXNA2, PM20D2, PNMA8B, PNPLA3, PODXL, POFUT4, POLE, POLR3G, POSTN, POU2AF1, POU2F1, PPARGC1B, PPM1E, PPP2R2C, PRDM1, PRDM11, PRDM16, PRDM2, PRDM5, PRDM6, PRICKLE1, PRKAA2, PROM1, PROSER2, PROX1, PRRC2C, PRRX1, PRTG, PSD3, PSIP1, PTAR1, PTCH1, PTGER2, PTGFRN, PTPN13, PTPN14, PTPN22, PTPN4, PTPRB, PTPRF, PTPRJ, QTGAL, RAB11FIP4, RAB27B, RAB44, RABGAP1L, RALGAPA1, RALGPS2, RAP1GAP2, RAPGEF2, RAPGEF6, RAPH1, RASA2, RASAL2, RASSF10, RASSF9, RBPJ, RC3H2, RCAN2, RCAN3, RECK, RELN, RFX5, RFX7, RGS4, RGS7BP, RGS9BP, RHBDL2, RHBDL3, RHOJ, RHPN2, RIC1, RICTOR, RNASEL, RNF168, RNF24, ROBO2, ROR1, RORA, ROS1, RPS6KA3, RPS6KA6, RSAD2, RSPO1, RTN1, RUBCNL, RUNX1T1, RYR2, SALL2, SAMD4A, SAMD5, SASH1, SBSPON, SCAI, SCD, SCN2B, SCN3A, SCN3B, SCN4B, SCN5A, SCUBE3, SDK2, SEMA3D, SEMA4A, SEMA4B, SEMA5A, SERPINB10, SERPINE3, SERTM1, SETBP1, SFRP2, SGCD, SH3BP4, SH3PXD2A, SH3RF2, SHE, SHISA6, SHISAL1, SHROOM3, SIKE1, SLC12A2, SLC16A1, SLC16A14, SLC16A4, SLC16A9, SLC1A1, SLC2A13, SLC30A3, SLC30A7, SLC35F1, SLC38A1, SLC39A10, SLC45A3, SLC51B, SLC6A1, SLC6A4, SLC7A11, SLC7A2, SLC7A6, SLIT2, SLIT3, SMAD3, SMAD5, SMAD9, SMARCAD1, SMCHD1, SMCR8, SMG1, SMPD3, SMURF2, SNTB2, SORBS2, SOWAHA, SOWAHC, SOX4, SOX9, SPATA13, SPATA46, SPEN, SPIN4, SPOCK1, SPRY3, SPTB, SREK1IP1, SRFBP1, SRSF12, ST8SIA2, STAC2, STARD4, STAT3, STEAP2, STEAP4, STK17B, STK26, STK32A, STK4, STON1, STON2, STOX1, STOX2, STRN, STS, STXBP4, SULF1, SUPT16H, SYNDIG1, SYNE1, SYNJ2, SYNPO2, SYT2, SYT9, TANC1, TANC2, TATDN2, TBC1D12, TBC1D2B, TBC1D4, TBCK, TBX18, TCF12, TCF4, TDRD12, TDRD6, TECTB, TENM4, TESPA1, TET1, TET3, TFCP2L1, TFPI, TGFA, TGFB2, TGFBR3, TGM2, THAP5, THRB, THSD4, THSD7A, TIMD4, TIMP3, TIPARP, TLL1, TLR10, TLR9, TMED8, TMEM116, TMEM132B, TMEM170B, TMEM184A, TMEM26, TMEM98, TMOD1, TMTC2, TNFRSF11B, TNFRSF8, TNFSF10, TNKS, TNKS2, TNRC6C, TOX, TOX3, TP53INP1, TRAF3, TRHDE, TRIM33, TRIM56, TRIO, TRPS1, TSHZ3, TSPAN5, TTPAL, UBR1, UGGT1, UHMK1, UNC5C, USF3, USP34, USP43, USP45, USP46, USP49, UST, UTP15, UTRN, VANGL2, VCAN, VCL, VPS13B, VPS13D, VSIG10, VWA2, VXN, WASF1, WDFY3, WIPF2, WNK2, WNT2B, WNT4, WNT5A, XKR4, XRN1, XYLT1, ZBTB20, ZBTB25, ZBTB3, ZBTB37, ZBTB38, ZBTB6, ZBTB7C, ZC3HAV1L, ZCCHC14, ZDHHC21, ZEB1, ZFHX3, ZKSCAN8, ZNF114, ZNF157, ZNF185, ZNF280C, ZNF292, ZNF333, ZNF365, ZNF366, ZNF469, ZNF483, ZNF507, ZNF577, ZNF608, ZNF774, ZNF800, ZNF81, ZNF831, ZNF852, ZNF862, ZSCAN25, ZSWIM6
Column: 42003_2023_4523_MOESM3_ESM.xlsx-D3-Unnamed_63
Caption: Across all 250 adipose tissue samples, a total of **1**  Supplementary Data 1-45

Genes (114): ACAP1, ACTA2, ACTG2, AMH, ANKRD55, ARID5A, BICDL1, CCDC159, CCDC24, CCER2, CD24, CFB, CHAC1, CIMAP1A, COL7A1, CRELD1, CRIP2, DES, DLL1, DMPK, DOT1L, DQX1, EFCAB13, EFNA4, EGFL7, EPHX1, ERCC1, EZH2, FAM167B, FLNC, FOSL1, GGT5, GMPPB, GNB3, GNG8, GPR62, GRB14, GSDMA, HES6, HSPB7, IER5L, IFT43, INHBA, ITGA2B, ITGA5, ITIH4, KCNG1, KCNN4, KRTCAP3, LCAT, LMOD1, LUC7L, MIA, MUSTN1, MYH11, NCR3, NKX3-1, NOL3, NRIP3, NXPH4, OVGP1, P4HA3, PAF1, PARP3, PDLIM1, PDLIM3, PES1, PKHD1L1, PRKAR1B, PRKCG, PRR22, PRRG2, PRXL2B, PSMG3, PTPRH, PUS1, RASL11A, REC8, RELB, RFX2, RNF112, RRP9, RSPH9, S100A2, SCN3B, SERTAD1, SLC30A3, SLC34A3, SLC39A5, SLC47A2, SLC6A17, SPACA6, SPHK1, ST3GAL1, STC1, SYNDIG1L, TBX1, TEAD3, TGM2, TIMP1, TIPE3, TMEM240, TMEM86A, TMEM86B, TPM2, TPPP, TRAF3IP2, TRIM45, TRIM47, TSPOAP1, TUBB6, UBXN11, VAMP5, WDR97
Column: 42003_2023_4523_MOESM3_ESM.xlsx-D3-Unnamed_66
Caption: Across all 250 adipose tissue samples, a total of **1**  Supplementary Data 1-45

Genes (104): ACAP2, ACBD5, ACMSD, ACP2, ACSM3, ACVR1C, ADAM11, AFF2, ARL5A, ATP7A, BCL2, BMPR2, C7, CACNB4, CCDC158, CCDC88A, CCND2, CCR6, CEBPA, CEP70, CHEK1, CLPB, CLVS1, CR2, CRACD, CSRNP3, CYP1A1, CYTIP, DAPK2, DCLRE1A, DDHD1, DIAPH2, DNAL1, DPY19L3, ELOVL6, ESR1, F5, FASN, FGF10, FGFR2, FLRT1, FLRT3, FNDC3B, GPAM, GREB1, GXYLT2, IGF1, IKZF2, ITGA4, KIT, KLHL24, LNPEP, LRRC8C, LTF, MAB21L1, MAN1A2, METTL25, MFSD1, MID1IP1, MMS22L, MOGAT1, MREG, MSTN, NFIB, NHLRC2, NPR3, NRXN1, OSBPL11, P2RY13, PANK3, PAQR5, PDE1C, PDP2, PJA1, PLEKHA8, PNPLA3, PRKAA2, RASSF9, RBPJ, RCAN3, RCSD1, RFLNB, RHOH, SCD, SERPINB5, SLC16A1, SLC2A13, SLC60A2, SORL1, SPRY3, SREK1IP1, ST8SIA4, STK17B, STXBP4, SUCLA2, TENM4, TGFB2, THRB, TLR7, TNFSF10, TP53INP1, TST, UBR3, YIPF7
Column: 42003_2023_4523_MOESM3_ESM.xlsx-D3-Unnamed_69
Caption: Across all 250 adipose tissue samples, a total of **1**  Supplementary Data 1-45

Genes (238): ABCB9, ABHD1, ACD, ADAMTS10, ADGRF3, ADM, AMT, ANGPTL8, ANPEP, AOX1, APOM, ARMH1, ATF5, AZGP1, BICDL1, BRSK2, CA4, CA9, CAMSAP3, CATSPER4, CATSPERZ, CCDC107, CCDC116, CCDC154, CCDC17, CCDC197, CCDC24, CCER2, CCL16, CCL22, CCN3, CCNO, CDK3, CEP72, CFAP157, CFAP46, CHRNB4, CIMAP1A, CLDN5, CLDND2, CLEC11A, CLIP3, CMTM8, COL20A1, COL7A1, COMMD9, CPNE9, CRACR2B, CREB3, CREB3L3, CRIP2, CROCC, CTF1, DBP, DENND6B, DQX1, DTL, DTX3, DUOX1, DUOX2, DUOXA2, EEF1D, EEPD1, EFNA4, EGFL7, ELMO3, ENKD1, EPHB6, EPHX1, EPS8L2, ERICH4, FAM221B, FAM229A, FAM25A, FBP1, FFAR3, FIGNL2, FLAD1, FLT3LG, FOXA3, FXYD7, GABRE, GADD45A, GAL, GDPD3, GGT5, GIPR, GNB3, GNG8, GNRHR, GPC3, GPIHBP1, GPR62, GPX3, GSDMA, GSDMB, GUCA1A, HDGFL2, HOXA1, HSD17B3, HSPA2, IDNK, IGFBP3, IGIP, IHO1, IL17RE, IMPDH1, INAFM1, IQANK1, ITGA2B, ITIH1, ITIH4, IZUMO1, KANK3, KCNK4, KIF7, KIFC2, KLHDC8A, KRTCAP3, LAYN, LCAT, LENG8, LGALS4, LTB4R, MAN2C1, MAPK11, MAPK15, MCM7, MDFI, MGMT, MKS1, MNMIP1, MPIG6B, MROH6, MSANTD1, MST1, NAPRT, NECAB2, NHERF4, NOXA1, NR1D1, NRBP2, NRIP3, OPRL1, PAX2, PCSK4, PDE9A, PER1, PHACTR3, PHYHD1, PIGZ, PIM2, PIP5KL1, PIWIL3, PKN3, PLA2G4B, PLPPR3, PNKP, PPP5C, PRAM1, PRKAR1B, PRR22, PRRG2, PRSS53, PRSS57, PSMG3, PTH1R, PTPRH, PUS1, QPRT, RARRES2, RASAL1, RASIP1, RASL11A, RASL11B, REC8, REELD1, RGCC, RGL3, RHBDL1, RNASE13, ROBO4, SCG5, SCUBE2, SERPIND1, SFRP5, SGF29, SH2D6, SHANK2, SLC23A3, SLC27A3, SLC27A5, SLC34A3, SLC39A5, SLC6A11, SMIM32, SNCG, SOD3, SORD, SPACA6, SQOR, STMN1, SYCE2, SYNDIG1L, TAC1, TCEA2, TMEM178A, TMEM191C, TMEM240, TMEM265, TMEM72, TMEM82, TMEM86B, TMSB10, TNFRSF4, TPO, TRIM45, TRPV6, TSPAN4, TSPOAP1, TSSK3, TTC12, TTC21A, TTLL3, TULP2, UBXN11, USH1C, VGF, VILL, VPS28, VSIG2, WDR27, WDR90, WDR97, WHR1, YPEL1, ZFAND2B, ZMAT1
Column: 42003_2023_4523_MOESM3_ESM.xlsx-D3-Unnamed_72
Caption: Across all 250 adipose tissue samples, a total of **1**  Supplementary Data 1-45

Genes (509): ABCG4, ABL2, ABRA, ABTB2, ACOT11, ACTA1, ACTC1, ACTN2, ACTN3, ADAMTS14, ADCY2, ADGRG2, ADPRHL1, AFAP1, AFF1, AFF2, AGBL1, AGL, AGO1, AHCYL2, AKAP6, ALDH1A3, ALPK2, ALPK3, AMPD1, AMPD3, ANK1, ANKRD1, ANKRD2, ANKRD23, ANKRD9, ANO5, APOBEC2, ARHGAP19, ARL5A, ARPP21, ART3, ASB10, ASB12, ASB14, ASB15, ASB16, ASB18, ASB4, ASB5, ATP13A3, ATP1A2, ATP1B1, ATP1B4, ATP2A1, ATP2A2, ATP7A, ATP8B1, B3GALT2, B3GNT2, B4GALNT3, BARX2, BDH1, BHLHE40, BMPR1B, BMPR2, BPGM, CA14, CA3, CACNA1B, CACNA1S, CACNA2D1, CACNG1, CACNG6, CAMK2A, CAMK2B, CAND2, CAP2, CAPN3, CARNS1, CASQ1, CASTOR2, CAV3, CAVIN4, CCBE1, CCDC102B, CCDC158, CCDC190, CCDC89, CD27, CDH1, CDH7, CEP85, CEP85L, CHRND, CHST3, CKM, CLCN1, CLDN11, CLEC5A, CLIC5, CLIP4, CLSTN2, CMKLR1, CMYA5, CNKSR2, COL24A1, COL8A1, COLQ, CR2, CRYAB, CRYBB2, CSRP3, CTDSPL2, CTH, CTNNA3, CTNNAL1, CTXN3, CXCR1, CYP1A1, DAPK2, DCAF10, DDAH1, DDIT4L, DDX21, DES, DGKG, DHRS7C, DMD, DNAJB14, DNAJB5, DRD1, DUSP29, EDA2R, EEF1A2, EHF, ENO3, EPM2A, EPOP, ERCC4, ESPNL, ETV1, EYA1, EYA4, F10, FABP3, FAM131B, FAM178B, FAM184B, FAM78A, FBXO40, FEM1A, FGFR4, FHIP1A, FHL3, FLNC, FLVCR1, FOLR3, FOXN2, FOXO6, FOXP2, FRMD3, FRZB, FSD2, FZD9, GADL1, GAN, GAPDH, GAS7, GASK1B, GDF11, GDF5, GLDN, GMPR, GOT1, GOT2, GPRC5C, GPT2, GREB1, GREB1L, GRTP1, GTF2IRD1, GXYLT2, HAS2, HBB, HCN1, HDAC4, HDAC9, HJV, HMCN2, HOMER1, HOMER2, HRC, HS2ST1, HS3ST5, HS6ST2, HSPB3, HSPB6, HSPB7, IDE, IDH2, IGDCC4, IGF1, IGF2, IGFN1, ILDR2, IP6K3, ITGA4, ITGA6, ITGA8, ITGA9, ITGB1BP2, ITGB6, ITPRID2, JPH1, JPH2, JSRP1, KBTBD12, KBTBD6, KCNA7, KCNB1, KCNJ11, KCNJ12, KCNJ2, KCNN3, KCNQ5, KCTD16, KIAA1217, KIAA1549, KIF19, KIT, KLF13, KLHL30, KLHL31, KLHL34, KLHL40, KLHL41, KPNA3, KY, LBX1, LDB3, LDHA, LIMCH1, LINGO1, LMO7, LMOD2, LMOD3, LPP, LRP4, LRRC14B, LRRC2, LRRC30, LRRC38, LRRC58, LRRC8C, MAF, MB, ME2, MEGF9, MEST, MGAT3, MID1, MLIP, MN1, MYADML2, MYBPC1, MYBPC2, MYBPH, MYEF2, MYF6, MYH1, MYH2, MYH7B, MYL1, MYL11, MYL2, MYL6B, MYLK2, MYLK3, MYO18A, MYO18B, MYOD1, MYOG, MYOM1, MYOM2, MYOM3, MYOT, MYOZ2, MYOZ3, MYPN, NCKAP5, NDUFA5, NDUFS1, NEB, NEURL1, NF1, NFASC, NKAIN1, NMNAT3, NMRK2, NNT, NOS1, NPPC, NRAP, NRK, NRXN1, NT5C1A, NT5C3A, NT5DC3, OBSCN, OTUD1, P2RX5, PACSIN3, PAG1, PANK1, PDCD1, PDE4C, PDE4D, PDE4DIP, PDE7A, PDHA1, PDLIM3, PDLIM5, PDXK, PDZRN3, PEBP4, PERM1, PFKFB4, PFKM, PGAM2, PGM1, PGP, PGPEP1L, PHF21B, PHF24, PHKA1, PHOSPHO1, PHTF2, PITX2, PKHD1, PKIA, PLAAT1, PLCE1, PLEKHG1, PLPP7, PM20D2, PNCK, PNMT, PNPLA3, POFUT4, POLR3G, PPARGC1B, PPDPFL, PPFIBP2, PPP1R14C, PPP1R1A, PPP1R27, PPP1R3A, PPP4R4, PRDM5, PRKAA2, PRKCQ, PROB1, PRTG, PSD3, PTGFR, PTP4A3, PTPN14, PYGM, PYGO1, RAB11FIP4, RAB27B, RAMP1, RAP1GAP2, RAPSN, RBFOX1, RBM20, RBM24, RBM38, RC3H2, RCAN1, RCAN3, RGS2, RHOBTB1, RIMBP2, RNF122, RNF128, RNF207, RNF24, ROR1, RPL3L, RRAD, RTN2, RYR1, S100A1, SAMD12, SAMD13, SAMD4A, SAR1B, SBK3, SCD, SCN4A, SCN4B, SEC14L5, SEMA6C, SFRP2, SGCA, SGCD, SGCG, SH3RF2, SHISA2, SIX4, SLC12A2, SLC16A1, SLC22A3, SLC25A12, SLC25A4, SLC25A53, SLC30A7, SLC41A2, SLC44A1, SLC60A2, SLC6A1, SLC7A2, SLC7A5, SLC8A3, SLC9A2, SLC9A3, SLCO5A1, SLN, SMC2, SMPX, SMTNL1, SMTNL2, SMYD1, SNTB1, SNX22, SOX8, SOX9, SPTB, SRD5A1, SRFBP1, SRL, SRPK3, STAC3, STARD10, STK17B, STON1, STON2, STRIP2, STXBP4, SYNJ2, SYNPO2L, SYPL2, TANC2, TBC1D4, TCAP, THEM6, TMC7, TMEM182, TMEM229B, TMEM233, TMEM38A, TMEM38B, TMEM40, TMEM52, TMOD1, TMTC2, TNFSF15, TNFSF4, TNNC1, TNNC2, TNNI1, TNNI2, TNNT1, TNNT3, TOB1, TP53INP2, TP63, TPM1, TPM2, TRAF3, TRAF5, TRDN, TRIM54, TRIM55, TRIM63, TRIM72, TTN, TUBA4A, TUBA8, TXLNB, UBR3, UGGT1, UNC45B, UNC80, UNC93A, USF3, USP13, USP2, VCAN, VGLL2, VIPR1, VWA7, WNK2, WWP1, XDH, XIRP1, XIRP2, YIPF7, ZBTB20, ZNF385B, ZNF641, ZNF774
Column: 42003_2023_4523_MOESM3_ESM.xlsx-D3-Unnamed_75
Caption: Across all 250 adipose tissue samples, a total of **1**  Supplementary Data 1-45

Genes (887): A1BG, ABCB9, ACACB, ACAP1, ACD, ACKR1, ACP4, ACTG2, ACYP1, ADAMTS10, ADAMTS13, ADAMTSL2, ADCK5, ADCY4, ADCY8, ADGRF3, ADM, ADM5, AGER, AK1, AKAP4, AKAP8L, ALKBH4, ALKBH6, ALOX12, ALS2CL, AMT, ANAPC2, ANKRD1, ANKRD13D, ANKRD55, ANKS3, ANKZF1, ANTKMT, AOX1, APOM, APRT, ARID5A, ARL14EPL, ARL6IP4, ARRDC2, ASB11, ASB2, ASIP, ASPG, ASPRV1, ATF5, ATOH8, AVP, AVPR2, AZGP1, AZIN2, B3GNT7, B4GALNT4, B4GALT4, BAMBI, BARX1, BATF2, BATF3, BBC3, BCL7C, BET1L, BGLAP, BICDL1, BLK, BMP6, BOK, BRSK2, C1QTNF7, C2, C8G, CA4, CACNA1S, CACNG4, CAMSAP3, CAPS, CARD11, CARD9, CARS1, CATSPER4, CATSPERZ, CAVIN3, CBFA2T3, CBS, CCDC107, CCDC138, CCDC154, CCDC163, CCDC17, CCDC24, CCDC28B, CCDC33, CCDC61, CCDC85B, CCDC9, CCER2, CCHCR1, CCL19, CCL21, CCL5, CCN3, CCNO, CCS, CCSAP, CD24, CD300LF, CD300LG, CD38, CD3E, CD3G, CD74, CDC26, CDC42EP2, CDC42EP5, CDH15, CDK10, CDK3, CDKN1C, CEBPZOS, CELSR1, CEP131, CEP72, CERCAM, CFAP100, CFAP45, CFAP46, CFB, CHMP4A, CHN1, CHRD, CHRNB1, CHRNB4, CHST13, CHST8, CIITA, CILP2, CIMAP1A, CIMIP2B, CKB, CKMT2, CLCF1, CLDN5, CLDND2, CLEC11A, CLIP3, CLK2, CLK3, CNN1, CNOT12, COL11A2, COL20A1, COL23A1, COL7A1, COMMD1, COMMD4, COMMD9, COMP, COXFA4L2, CPLX1, CPNE5, CPNE9, CPT1C, CRACR2B, CRELD1, CRIP1, CRIP2, CROCC, CRYBA1, CSF1, CSF3, CSRP1, CSRP2, CST6, CST7, CTF1, CTXN1, CXCL10, CXCL9, CXXC1, CYB561, DBNDD2, DBP, DCAF15, DCDC2B, DDAH2, DDX39B, DENND1C, DENND2B, DENND6B, DEPP1, DES, DIPK1C, DLL1, DMAP1, DMPK, DNAJB2, DNAJC17, DPT, DQX1, DRC3, DRC4, DSTN, DTNBP1, DTWD1, DTX3, DUOX1, DUOX2, DUOXA2, DUSP26, DUSP8, DYNC2LI1, DYNLRB2, DYNLT2B, E4F1, EBI3, ECSCR, EEF1B2, EEF1D, EEPD1, EFHD1, EFNA1, EFNA2, EFNA4, EGFL7, EGFL8, EIF2D, EIF6, ELMO3, ENKD1, ENO2, EPB41L4B, EPHA1, EPHB6, EPHX1, EPS8L2, ERCC1, EXD3, FAAH, FABP1, FAM107A, FAM110D, FAM167B, FAM193B, FAM221B, FAM229A, FAM25A, FAM89B, FAU, FBXL15, FBXL22, FBXW9, FHL1, FHL2, FIGNL2, FIS1, FJX1, FLAD1, FLOT1, FLT3LG, FLT4, FMOD, FNDC4, FOXC2, FOXS1, FST, FSTL3, FXYD7, GABRE, GADD45A, GADD45B, GADD45G, GAL, GALK1, GALNT15, GAMT, GAS6, GDF1, GDPD3, GEMIN8, GFPT2, GGT5, GIPR, GNAZ, GNB3, GNG8, GPIHBP1, GPR35, GPR62, GPRASP1, GPRC5A, GPX3, GRB14, GRIK5, GRIN1, GRIP1, GSDMA, GSN, GSTA1, GSTK1, GSTP1, GTF3C5, GUCA1A, HAGHL, HAPLN2, HAUS8, HDAC11, HDGFL2, HERC6, HES1, HES6, HES7, HHATL, HMCN2, HOPX, HOXA1, HOXA4, HOXA5, HOXB13, HOXB2, HOXB5, HOXB6, HOXB7, HOXC11, HRAS, HRCT1, HS3ST2, HSD11B1, HSD3B7, HSF4, HSH2D, HTR4, HTRA2, HYDIN, HYI, ICAM3, IDNK, IDO1, IER5L, IFI35, IFT25, IFT27, IFT43, IGFALS, IGFBP2, IGFBP6, IGFLR1, IGIP, IGSF8, IL17D, IL18RAP, IL27, IL2RB, IL34, IL3RA, IMPDH2, INAFM1, INCA1, ING5, INHBA, IQANK1, IQCK, IQCN, IRF1, IRF7, IRF9, ISG20, ISOC2, ISYNA1, ITGA2B, ITGB4, ITGB7, ITIH4, ITPKA, IZUMO1, JUND, KANK3, KAT5, KCNA6, KCNC4, KCNF1, KCNH2, KCNK4, KCNS2, KIF7, KLF2, KLF5, KLHDC3, KLHDC4, KLHDC8A, KLHL17, KLHL22, KLHL38, KLK1, KLK10, KLKB1, KMT5C, KRT18, KRT19, KRT8, KRT80, KRTCAP3, LAD1, LAT, LAYN, LCAT, LDLRAD2, LEMD2, LENG1, LENG8, LGALS1, LGALS4, LIME1, LIMS2, LIN37, LMCD1, LMF2, LMOD1, LRRC8E, LRSAM1, LRWD1, LSMEM2, LTB, LTB4R, LTB4R2, LTBP3, LTBP4, LTC4S, LUC7L, LY6G6C, LYSMD2, LZTR1, MAFF, MAFK, MAMDC4, MAN2C1, MAP1LC3A, MAP3K7CL, MAPK11, MAPK12, MAPK13, MAPK15, MARCKSL1, MAST1, MCM7, MDFI, MDK, MED15, MEF2B, MEIS3, METTL23, MGARP, MGMT, MIA, MICAL1, MICALL2, MKRN2OS, MKS1, MMP11, MNMIP1, MOB2, MOK, MORN1, MOV10, MPND, MPZ, MRGPRF, MRNIP, MROH6, MRPL23, MRPL33, MRPS18A, MSANTD1, MTLN, MUS81, MUSTN1, MVB12A, MYBPC2, MYF6, MYH11, MYL6, MYL9, MYOM1, MYOM3, MZT2B, NADSYN1, NAPRT, NAT14, NAT9, NCAPH2, NCKAP5L, NCR3, NDOR1, NDRG1, NECAB2, NECAB3, NELFB, NELFE, NEXN, NFATC2, NFKBIL1, NGRN, NHERF2, NLE1, NLRC5, NME3, NOL12, NOL3, NOP53, NOP56, NOSIP, NOXA1, NPDC1, NPFF, NPW, NPY1R, NQO2, NR2F1, NRBP2, NRIP3, NRN1L, NRTN, NSG1, NSMCE1, NTHL1, NUBP2, NUDC, NUDT14, NUPR1, NXPH3, OBSL1, OSGEP, OTULINL, OVGP1, P2RX1, PACSIN3, PALM, PAMR1, PAQR6, PARP3, PCGF1, PCID2, PCSK1N, PCSK4, PDE9A, PDLIM1, PDLIM3, PDLIM4, PDZK1IP1, PENK, PES1, PEX11G, PFDN5, PHF1, PHLDB3, PHYHD1, PIGZ, PIM2, PIP5KL1, PKHD1L1, PKN3, PLA2G4B, PLAC8, PLAC9, PLEKHG6, PLIN5, PLP1, PLPP2, PLPPR3, PNKP, POLD4, POLN, POLR1D, POLR2H, PPCDC, PPP1R13L, PPP1R14A, PPP1R15A, PPP1R36, PPP1R7, PPP5C, PRAM1, PRDX2, PRKAR1B, PRPF40B, PRPF6, PRR22, PRR36, PRR7, PRRG2, PRRG3, PRSS53, PRSS57, PRXL2B, PSMB8, PSMB9, PSMG3, PTDSS2, PTGES, PTGIS, PTGS1, PTH1R, PTHLH, PTPN3, PTPRCAP, PTPRH, PTPRN, PTPRU, PUS1, PVRIG, PYY, RAB17, RAB24, RAB3C, RABAC1, RAD52, RADIL, RALY, RAMP2, RANGAP1, RAP1GAP, RAPGEF3, RARG, RARRES2, RASAL1, RASIP1, RASL11A, RASL11B, RASSF10, RBM5, RCE1, RDH5, REC114, REC8, REELD1, RELB, RELN, REM1, RET, RFX1, RFX2, RFXANK, RGCC, RGS3, RGS8, RGS9, RHBDD3, RHBDL1, RHOC, RHOD, RINL, RIPK3, RNASE13, RNF112, RNF122, RNF208, RNF25, RNF39, RNH1, ROPN1L, RP9, RPH3A, RPL10, RPL10A, RPL14, RPL18, RPL18A, RPL21, RPL22, RPL23A, RPL27A, RPL30, RPL31, RPL32, RPL35, RPL36, RPL36A, RPL36AL, RPL7A, RPL9, RPLP1, RPP25L, RPS10, RPS11, RPS14, RPS17, RPS19, RPS19BP1, RPS20, RPS24, RPS5, RPS6, RRAD, RRAS, RTKN, RTN2, S100A1, S100A13, S100A14, SARNP, SBSN, SBSPON, SCARF2, SCNN1B, SCP2D1, SCT, SCUBE2, SELENOM, SELENOW, SEMA3B, SERPINA1, SERPINA5, SERPIND1, SFRP1, SFRP5, SGF29, SH2D2A, SH2D3A, SH3GLB2, SHF, SHISA3, SHISAL2B, SHROOM1, SIGIRR, SIGLEC11, SLC13A4, SLC23A3, SLC25A28, SLC25A47, SLC27A3, SLC27A5, SLC29A2, SLC30A3, SLC33A2, SLC34A3, SLC37A1, SLC39A5, SLC4A11, SLC4A3, SLC5A2, SLC6A20, SLX1A, SMARCB1, SMIM11, SMIM32, SMPD2, SMTN, SNCA, SNCG, SNRNP48, SNRNP70, SNUPN, SOD3, SOX15, SPACA6, SPHK1, SPIB, SPMIP11, SPOCK1, SQOR, SRPK3, SSNA1, STAC2, STAG3, STK25, STMN4, STX12, STXBP1, SUGP1, SUSD2, SYT15, TAC1, TAFA5, TAGLN, TANGO2, TAP1, TARS3, TBC1D10C, TBX1, TCAP, TCEA2, TCF21, TDRD10, TELO2, TFPT, TGFB1I1, TGFBR3L, TGM2, THAP3, THBS4, TIMP1, TLE1, TLE2, TLE7, TMEM11, TMEM121, TMEM140, TMEM176A, TMEM178A, TMEM191C, TMEM203, TMEM240, TMEM265, TMEM72, TMEM86A, TMEM86B, TMEM8B, TMOD4, TMSB10, TMSB4X, TNFRSF25, TNFRSF4, TNFSF12, TP53I13, TPM2, TPO, TPPP, TPPP3, TPRG1L, TPSB2, TRAF3IP2, TREX2, TRIM45, TRIM47, TRIM69, TRIP10, TRMT2A, TRMT44, TRPV6, TSKU, TSLIG3C, TSNARE1, TSPAN2, TSPAN4, TSPOAP1, TSSK3, TTC12, TTC39C, TUBB6, TULP2, TXNRD3, U2AF1, UBA7, UBE2S, UBL5, UBXN11, UCKL1, USH1C, VAMP5, VILL, VIM, VPS28, VSIG2, WDR27, WDR38, WDR54, WDR90, WDR97, WHR1, WNK4, WNT6, WNT9A, WRAP53, XAB2, XAF1, XPC, YJEFN3, YPEL1, ZC2HC1C, ZDHHC1, ZFAND2B, ZFP90, ZMAT1, ZMYND10, ZNF274, ZNF385C, ZNF444, ZNF574, ZNF576, ZNF579, ZNF653, ZNF692, ZNF696, ZNF784, ZNHIT1, ZNHIT2, ZSCAN10, ZSWIM7
Column: 42003_2023_4523_MOESM3_ESM.xlsx-D3-Unnamed_84
Caption: Across all 250 adipose tissue samples, a total of **1**  Supplementary Data 1-45

Paper: PMC9908986 (part 3 of 13)
